Gene lists read by software from the paper's tables and supplementary files (Rummagene). Names were converted to human gene symbols, whatever the organism studied; row order is not kept.

Genes (655): ABCE1 ABHD6 ACTG2 ACTL6B ACTN4 AEBP2 AGFG1 AIDA AKAP10 AKIRIN2 AKT3 AMD1 AMMECR1 AOPEP APBB2 ARF6 ARFIP2 ARHGAP22 ARHGDIA ARHGEF9 ARID1A ARID5B ARIH1 ARK2C ARPC2 ARRDC3 ASF1A ASIC2 ATE1 ATF7 ATL2 ATOSB ATXN7L1 ATXN7L3 AVIL AZIN1 BANF1 BARHL1 BCKDHA BCL11A BEND5 BLCAP BMAL1 BMI1 BNC2 BOLA3 BRCC3 BRINP3 BRK1 BRPF1 BTBD10 BTG1 C11orf58 C15orf61 C1QL3 C1orf21 C6orf62 CABP7 CACNB3 CACNG4 CADM2 CAMK2G CAMKV CAMTA2 CARM1 CASK CBX6 CBX7 CCDC47 CCDC85A CCDC88C CCNC CCNI CCNT2 CCNYL1 CDC42 CDC50A CDH8 CDK13 CDK8 CDV3 CELF1 CELF2 CELF3 CELF4 CFL1 CHD9 CHIC2 CHMP4B CHPF2 CHTOP CITED2 CKS2 CLK2 CLTA CNBP CNIH2 CNKSR2 CNNM2 CNOT2 CNOT6L COP1 COPS2 COPS6 CPEB2 CPEB4 CREB1 CRK CRLS1 CSNK1D CSNK2A2 CSNK2B CSTF3 CTCF CTDNEP1 CTDSP1 CTDSPL2 CUL3 CXCL14 CYRIB DACH1 DAZAP2 DCAF10 DCAF12 DCAF15 DCAF17 DDX5 DEDD DERL2 DLGAP1 DLGAP4 DLX1 DLX6 DNAJC19 DNM1 DOC2B DPF1 DUSP1 DUSP16 DYNC1I1 DYNLL1 DYRK1B EBF1 EBF3 EFNA3 EGR3 EIF1 EIF4E2 EIF4G2 ELAVL2 ELAVL4 ELL2 ELOVL6 EN1 ENO1 ENY2 EPC2 ERI3 ETF1 ETV1 ETV4 ETV5 EWSR1 EXOC5 EXOSC6 EXT1 EZH2 FAM162B FAM168A FAM185A FAM219B FAM76B FBXL22 FBXO28 FBXO45 FEZ1 FEZF1 FGF10 FGF13 FGF16 FGF5 FGF8 FIGN FMR1 FOXG1 FOXP2 FRG2C FRMPD3 FRS2 FST FTH1 FXR1 FXR2 G3BP2 GABARAP GABPA GABRB1 GABRB3 GABRE GAD1 GALNT1 GALNT7 GAPDH GATM GBX1 GDI1 GJB1 GJD2 GK3 GLRA2 GLRX5 GNAO1 GNAS GP1BB GPATCH8 GPBP1 GPC6 GPM6A GPM6B GPR26 GPR27 GPR62 GRIA3 GSK3A GSPT1 GTF2A1 GTPBP1 GTPBP2 GUCD1 H2AZ1 H2BC21 H3-3B HAPLN4 HAPSTR1 HDIP1 HES7 HIC1 HIKESHI HIPK3 HMGN2 HMX3 HNRNPAB HNRNPD HNRNPH2 HNRNPK HNRNPL HNRNPM HNRNPR HOXA11 HOXA13 HOXA2 HOXA5 HOXB4 HOXB5 HOXB6 HOXB8 HOXC10 HOXC11 HOXC12 HOXC13 HOXC5 HOXC9 HOXD9 HPSE2 HYCC2 IER3IP1 IFRD1 IGF2BP3 IGIP IKZF2 ILDR2 ILRUN INKA1 INSM1 IPO13 IQSEC3 JARID2 JPH4 KAT7 KCMF1 KCNAB1 KCNB1 KCNC1 KCNC4 KCND3 KCNG2 KCNIP4 KCNN2 KDM1A KDM6A KIF19 KITLG KLHL2 KMT5B KPNA4 KRT18 KRTAP10-4 KRTAP5-1 KRTAP5-3 KRTCAP2 LCOR LDB1 LGI1 LHX2 LHX9 LIN28B LINGO1 LMX1B LRRC73 LRRFIP1 LRRTM1 LSAMP LSM12 LSP1 LUC7L2 LYSET MACO1 MAFA MAP2K4 MAP3K2 MAPK6 MAPK8 MARCKS MARCKSL1 MAX MAZ MBD6 MBNL1 MBNL2 MECP2 MEF2C MEIS1 MEIS2 METTL9 MEX3C MID2 MORC4 MOSPD1 MPPED2 MRPL36 MRTO4 MSI1 MSI2 MSL1 MSL2 MSRB1 MT2A MTF2 MXRA8 MYBL1 MYL6 NAA15 NAA30 NAA40 NAE1 NAF1 NALF2 NDEL1 NEUROD6 NFAT5 NFIA NFIB NFYB NHLH2 NKRF NKX2-1 NKX2-4 NLGN3 NLK NONO NOVA1 NPAS3 NPAS4 NR2F1 NR2F2 NR4A2 NR6A1 NRG2 NRN1 NRXN2 NT5C2 NT5C3A NUDT21 NUFIP2 NUTF2 OAZ2 OLA1 ONECUT1 ONECUT2 OTP OTUB1 OTUD5 PABPC1 PAFAH1B1 PAIP1 PAPOLA PARP6 PATZ1 PAX2 PAX5 PAX6 PBX1 PBX3 PCBP2 PCBP3 PCDH17 PCDH7 PCF11 PCNP PDCD10 PDE7A PDLIM3 PFN2 PGK1 PHF21A PITPNB PKNOX2 PLP1 PNKD PORCN POU2F1 POU3F1 POU4F1 POU6F2 PPIA PPM1G PPP1CB PPP2R2A PPP2R5E PPP3CB PPP4R3A PRCC PRPF39 PRRC2B PSD PSMD11 PSMD14 PSME3 PTBP2 PTCHD4 PTMA PTP4A1 PTP4A2 PTPN9 PUM1 PUM2 PURA PWWP2A QKI RAB10 RAB11A RAB11B RAB30 RAB35 RAB39B RAB5B RALGAPA1 RANBP10 RANBP9 RBBP7 RBFOX1 RBFOX2 RBM26 RBM42 RC3H2 RCOR3 RHBDL1 RHOA RHOB RHOQ RIC8B RNF11 RNF111 RNF220 RNF38 RPL10A RPL12 RPL24 RPL30 RPL31 RPL34 RPL41 RPL5 RPL7A RPRD1B RPS13 RPS17 RPS2 RPS25 RPS27 RPS27A RPS6KA3 RPS6KB1 RPS9 RRAGB RRAGC RSBN1 RTL4 RUNX2 SAMD12 SAMD4B SCHIP1 SELENOT SENP3 SENP5 SF3B1 SIAE SIM2 SIRAL1 SIX1 SIX3 SIX4 SLC25A36 SLC35D1 SLC6A7 SLTM SMAD7 SMAP2 SMARCD1 SMARCD3 SMS SMURF2 SNAP25 SNTB2 SNX12 SOX14 SOX4 SP4 SPCS3 SPRYD3 SPTSSA SRF SRGAP2 SRP19 SRSF1 SS18 SSBP2 SSBP3 ST8SIA2 STAC2 STAG2 STIM1 STRBP STX1A STX1B SULT4A1 SUZ12 SYN1 SYPL2 TAF10 TAF5 TAFA5 TANC2 TBC1D10B TBC1D15 TBR1 TBX19 TCEA1 TCF20 TCF4 TCF7L2 TENT4B TFAP2B TFAP2D TFDP2 TIA1 TIAL1 TLN1 TLX3 TM9SF2 TM9SF3 TMA7 TMEFF2 TMEM158 TMEM185A TMEM63B TMSB10 TNFRSF12A TNRC6A TOMM22 TPM3 TRIM8 TRIR TSC22D2 TSHZ1 TSLIG3A TTC36 TUBA1A TUBB4B TUBG1 TUFT1 TWIST1 TXNL1 U2AF1 U2AF1L4 U2AF2 U2SURP UBAP2L UBC UBE2B UBE2D3 UBE2E1 UBE2G1 UBE2K UBE2L3 UBE2N UBE2Q1 UBL5 UBXN7 UGT2B7 UNC5D UNCX USF2 USP35 USP46 USP7 VAMP2 VAPA VCP VCPIP1 VEGFB VEZF1 VKORC1L1 VPS11 VSTM2B WAC WDR45B WNT2 WTAP XPR1 YBX1 YPEL4 YTHDF3 YWHAZ YY1 ZBTB10 ZBTB18 ZC3H10 ZC3H15 ZDHHC16 ZDHHC5 ZEB2 ZFHX2 ZFP36L1 ZIC1 ZIC3 ZNF148 ZNF207 ZNF362 ZNF385A ZNF521 ZNF609 ZNF787 ZSWIM6 ZXDB
Column: 1471-2164-11-256-S2.XLS-export_2_tsv-Gene_Symbol
Caption: transcripts was significantly reduced compared to the hybridisation of the human samples (signal intensity 115.36-3**2**)  Additional file 2Transcript clusters identified as susceptible to cross-species hybridisation by experimental and in silico masking approaches. This file contains the transcript cluster identity, gene title, gene symbol, chromosomal location and method used for the detection of the 1280 transcript clusters identified as susceptible to cross-species hybridisation  Click here for file

Paper: PMC2876122
